Source: Rummagene, which extracts columns of genes from supplementary tables. Genes are given as human symbols even where the study used another organism, and not in the table's order.

Genes (5): EIF2AK3 HMGB1 HMGN1 TLR1 XBP1
Column: oncotarget-07-59957.nxml--Unnamed_0
Caption: amount of TILs and the expression levels of HMG proteins and ERS-associated molecules (Table **2**)  Correlation between the amount of TILs and the expression levels of HMG proteins and ER stress-associated moleculesTILNuclearHMGB1CytoplasmicHMGN1PERKXBP-1

Paper: PMC5312361
